Source: Rummagene, which extracts columns of genes from supplementary tables. Genes are given as human symbols even where the study used another organism, and not in the table's order.

Genes (16): ADIRF ASRGL1 BIN1 CCDC69 CD300LG CRISPLD2 CSTA CYP17A1 DDX27 DRP2 EEF1G EPO ESCO2 EVA1B FOXA1 RUMY3
Column: mmc1.pdf-1-Gene

Genes (13): GMFG HHIP KIF4B KRT7 LGALS4 LMX1B MBP MMP11 NUF2 OTX1 PLG PXN RAB34
Column: mmc1.pdf-2-Unnamed_0

Genes (14): RASGRP2 REEP2 RPL36A RPS10 RPS17 SAA2 SPOCK2 SPP2 TNS4 TSPAN1 UNC93B1 UPK2 UTP14C ZNF593
Column: mmc1.pdf-3-Unnamed_0

Paper: PMC13543817
